Source: Rummagene, which extracts columns of genes from supplementary tables. Genes are given as human symbols even where the study used another organism, and not in the table's order.

Genes (105): FES, CELSR2, RRBP1, RHOA, TAFA2, SMG6, CDKN2A, THADA, TSPAN14, SMAD3, BMAL1, NDST3, SH2B3, KCNE2, DHX37, PDGFD, SWAP70, LIPA, SLC22A2, TRIB1, SNRPD2, UBE2Z, ZEB2, APOA5, TMEM91, PHACTR1, FHL5, IGF1R, PRXL2A, SORT1, FLT1, ATP2B1, CARMIL1, FAM114A1, JCAD, SCARB1, MRAS, CYP17A1, PTPRT, CDH13, SPHKAP, ZNF827, RASD1, GGCX, LMOD1, APOB, BLTP3A, APOC1, TNS1, C19orf38, ADAMTS7, NOA1, INPP5B, TCF21, MSL2, BCAP29, DISP1, PLPP3, ZHX3, ANKS1A, MCU, KCNK5, DGKH, FN1, APOE, LRP1, TBX2, CXCL12, HHIPL1, PCNX3, EXOC6B, COL4A1, LPA, NOS3, PPHLN1, ABCG8, GUCY1A1, TAGLN2, WDR12, HDAC9, DAB2IP, FGD5, IL6R, TMEM41B, ATXN2, EDNRA, HNF1A, MIA3, ZNF652, CAVIN1, FBXL17, BCAM, PLG, ARMC12, N4BP2L2, TDRKH, GON4L, ARHGAP15, LDLR, COL4A2, KATNA1, KCNH7, ABO, ANKRD52, ZC3HC1
Column: 41598_2018_36745_MOESM2_ESM.xlsx-204_snps-Reference_Gene
Caption: Supplementary DATA

Paper: PMC6345960
